Source: Rummagene, which extracts columns of genes from supplementary tables. Genes are given as human symbols even where the study used another organism, and not in the table's order.

Genes (252): ACAA2 ACOD1 ADAR ANKDD1A ANKRD22 ANXA2R APOL2 APOL3 APOL6 ARHGAP21 ARK2N ARRDC4 ART3 ASH2L ATG7 ATP6V0A1 ATP6V1G2 ATP9B ATPSCKMT AVPI1 BAZ2B BCAR3 BMP6 BTN3A3 CALU CAST CCL22 CCL8 CD14 CD1C CHI3L2 CHST15 CLEC5A CMTR1 COQ5 CPQ CSF1R CTIF CTSC CTSH CXCL10 CXCL5 CXCL9 CXXC5 CYP27A1 CYP2J2 CYP2S1 DAB2 DCK DDX60 DEF8 DENND2D DENND3 DKK3 DMAC2L DTX1 DTX3L DYNLT1 EAPP EIF4E3 ELAPOR2 ENDOD1 ENPP2 FAM43A FAS FBXO5 FCGRT FGFRL1 FOS FOXD4L1 GALNT11 GBP1 GBP2 GBP4 GBP5 GIMAP1 GIMAP6 GLA GLB1L GLIS3 GLRX GLS GLTP GNA12 GPNMB GPR155 GSTM3 HABP4 HAPLN3 HAUS1 HEXB HNMT ICE2 IFI16 IFIT3 IFT88 IGFBP7 IL32 IMPA2 INF2 IRAK3 IRS2 ITGAX JAK2 JUN KNOP1 KRT72 L3HYPDH LAG3 LAMTOR5 LARP1B LAX1 LCLAT1 LDB2 LIAT1 LINS1 LPIN2 LRATD2 LYSMD2 MCEMP1 MEI1 MGAT5 MKRN1 MLKL MLLT6 MMP9 MRPS33 MSL3 MTCL2 NAA25 NCF2 NEURL3 NSUN7 NT5C3A NUMB NUP35 OAF OAS2 ODF2L OR1L8 OSBPL10 PARP10 PARP11 PARP14 PARP9 PARVB PDLIM7 PDXK PHETA1 PHF11 PI4K2B PID1 PLAC8 PLAUR PLXNB2 POC5 POMC PPFIBP2 PRNP PRPS2 PSD3 PSMA4 PSMB8 PSMB9 PTPRE PTTG1 PXYLP1 RAB29 RAD51AP1 RAI14 RBKS RBM11 RDH14 RELCH RESF1 RFESD RGL2 RIGI RNF130 RNF8 RPL39L RTP4 RXRA SAT2 SBK1 SCML4 SDC2 SDF4 SERPINB10 SERPING1 SGSH SHFL SIRPA SLC11A1 SLC39A4 SLC49A4 SLC9D1 SMIM43 SMIM8 SMOX SNTB1 SNX8 SORL1 SPAG6 SPEN SRBD1 SSTR3 ST3GAL1 ST3GAL6 STARD8 STAT1 SUCLG2 SUMF1 SUPT3H SVIL SYNM TAP2 TBC1D9 TBC1D9B TBXAS1 TCFL5 TIMP1 TM4SF19 TMEM126B TMEM158 TMEM187 TMEM71 TOP1 TPD52L2 TRAK1 TRAPPC2B TRIM22 TRNT1 TSPAN14 TSPYL5 TST TTC39B TXNDC12 UBE2L6 UBTD1 USP13 USP42 UST VENTX WARS1 WDFY1 ZMIZ1 ZNF318 ZNF704 ZNFX1 ZSWIM6 ZSWIM7
Column: jciinsight-4-130090-s198.xlsx-Table_S1_EBV-Symbol_hg38
Caption: Supplemental Tables 1-6

Genes (77): ACOT9 AKR7A3 APOBEC3H ARHGEF10 ATP8B2 ATPAF1 BTN3A1 BTN3A3 CADM1 CASP3 CCL5 CCNB2 CD2 CD8A CDC16 CDC20 CDC42SE1 CDKN3 CMTM7 CX3CR1 DLGAP5 DPH3 EIPR1 ERAP2 FBXO4 FGFBP2 GGACT GZMA GZMH GZMM HJURP HLA-C HLA-DRB1 HLA-DRB4 IGF2R IL9 IRS2 JSRP1 KIF11 LAG3 LETMD1 LY86 NCF2 NKG7 NOA1 NOTCH2 NUSAP1 OTOF PABPC4 PARP3 PCLAF PDE4DIP PLAAT4 POMC PPP2R2B PTPRM RAB11FIP5 RHOQ RIPOR2 SAMD3 SERPINE2 SLC25A23 SUPT3H SYT11 TBCK TIMD4 TM4SF19 TMEM14A TMPRSS3 TOP2A TPI1 TPX2 UBE2C XRN2 ZCCHC9 ZNF25 ZNF683
Column: jciinsight-4-130090-s198.xlsx-Table_S2A_CMV100-Symbol_hg38
Caption: Supplemental Tables 1-6

Genes (11): ATPAF1 CCL5 CDC16 GGACT HLA-DQB1 HLA-DRB1 POMC PPP1R3E RASA3 XRN2 ZNF683
Column: jciinsight-4-130090-s198.xlsx-Table_S2B_CMV-Symbol_hg38
Caption: Supplemental Tables 1-6

Genes (9): ECHDC3 EEF1A1 HBQ1 HOXB2 LAG3 MCOLN2 NR2F6 VCAM1 WARS2
Column: jciinsight-4-130090-s198.xlsx-Table_S3_TBEP1-Symbol_hg38
Caption: Supplemental Tables 1-6

Genes (77): ABI1 ACTR2 AEN ANKRD55 ARL17A ATP5MJ B4GALT5 BOLA1 CD5 CDK10 CHMP7 DBH DEAF1 DECR2 DHX32 DNPH1 EEIG1 ENPP4 EPHA1 FAM171A1 FAM184A FAM209B FAM50B FEZ1 FSCN1 GALNT11 GCDH GLMN H4C8 HIPK3 HLA-DQB1 HOXB2 IL32 JAZF1 KLHL4 KLRC1 KLRD1 LAMTOR4 LDLRAP1 NCAPD3 NDUFA12 NDUFV1 NKD2 NME3 NMNAT3 NSUN5 NTSR1 PARVG PRDM1 RAB27A RALB RASGRP2 RUNX3 SASH1 SCNN1D SFI1 SLC15A4 SLC22A5 SNX29 SOCS5 SP140 TBC1D10C TGFBR3 TLE2 TLR8 TNFRSF25 TNFRSF9 TREML4 TSPAN13 TWF1 VIPR1 VPS28 YBEY ZMAT3 ZNF611 ZNF7 ZNF737
Column: jciinsight-4-130090-s198.xlsx-Table_S4_TBEP1_in_CMVp-Symbol_hg38
Caption: Supplemental Tables 1-6

Genes (159): ABI2 ADGRE5 AIM2 ALAS2 ALDH1A2 ALDH3A2 APOBEC3G ARMH1 ATPSCKMT BCL2L13 BEX2 BEX3 BTN3A3 C12orf75 C2CD2 CACNA1I CADM1 CASZ1 CATSPER1 CCL5 CD8A CDC16 CEP15 CLEC2D CLYBL CMPK2 CTSH DACH1 DIXDC1 DMTN DNAAF1 DPEP2 DPY19L1 DTX3L DUSP10 DUSP16 ECHDC3 EDAR EEF1A1 EIF4E3 ELK4 ENDOD1 ENPP4 EPHX2 FAM177A1 FHIT FLNB FLT4 GCAT GJB2 GNPDA1 GPA33 GPR180 GPR55 GSTM1 GSTM2 HBM HBQ1 HIBADH HLA-DQB1 HLA-F HOXB2 IFI16 IFIT1 IFIT2 IFIT3 IFNLR1 ISG20 JUP KIR2DL1 KIR2DL3 KIR2DL4 KIR2DL5A KIR2DS3 KIR2DS4 KIR3DL1 KIR3DL3 KLHL3 LAG3 LAMP2 LDLRAP1 LRRC3 LYAR MCOLN2 MFAP1 MICB MIX23 MLKL MRPL40 MXRA7 NACAD NCR3 NEURL3 NMI NR2F6 NSUN6 NT5C3A OAS2 OASL PABPC3 PARD6G PARP9 PCSK5 PDE7B PHF11 PI4K2B PLA2G4C PLAG1 POLR1E PPM1K PPP1R16B PPP2R5C PRAG1 PRF1 PRKCA PRRG4 PRXL2A PSMB9 PSME1 PTMS PTTG1 RAB27A RESF1 RPL22 RTP5 SH3PXD2A SLC25A6 SLC27A2 SLC30A7 SNRNP48 SNX7 SORL1 SPAG6 SRI STAT1 TMEM140 TMEM62 TMEM71 TMX4 TPGS2 TRABD2A TRANK1 TRIM5 TRIM66 TRIM69 TXK UBASH3B UBE2L6 UBFD1 UBR2 UQCR10 USP18 VCAM1 VIPR1 WDR47 ZNF266 ZNF415 ZNF83 ZNFX1
Column: jciinsight-4-130090-s198.xlsx-Table_S5_TBEP1_in_CMVn-Symbol_hg38
Caption: Supplemental Tables 1-6

Genes (1124): ABCA7 ABCC5 ABHD12 ABHD17B ABI1 ABI2 ACAD10 ACADM ACBD5 ACCS ACLY ACOD1 ACOT9 ACSS2 ACTB ACTG1 ACTR2 ADAM10 ADAM19 ADAR ADARB1 ADCY3 ADGRE5 ADORA2B AEN AFDN AGAP6 AGPAT3 AGPS AGR3 AIDA AKIRIN1 AKT3 ALAS2 ALDH3A2 ALDOA ALG11 ALKBH1 ALYREF AMD1 AMFR ANAPC10 ANAPC5 ANAPC7 ANKRD10 ANKRD54 ANKRD55 ANXA11 ANXA2 ANXA3 AP1G1 AP2A2 AP2S1 AP5M1 APBA2 APOBEC3F APOBEC3G APOC1 APOL6 ARAP2 ARGLU1 ARHGAP21 ARHGAP30 ARHGAP32 ARHGAP4 ARHGEF7 ARID4B ARL17A ARL5B ARL6IP6 ARMC10 ARMC8 ARMH1 ARPC5L ARRDC5 ASB1 ASB7 ATAD2 ATF7IP2 ATG16L2 ATG4B ATG9A ATP2C1 ATP5MJ ATP6V0B ATP6V1C1 ATP8A1 ATPSCKMT ATRN ATXN2L AXIN1 AXIN2 AZIN1 B3GAT1 B3GNT2 B4GALT5 BAG1 BAG3 BCL2L1 BCL2L13 BCL7C BCLAF1 BCS1L BDH1 BEX2 BEX3 BEX4 BOLA1 BRD7 BRD9 BRICD5 BTN2A1 BUD23 C11orf21 C17orf67 C19orf12 C1QTNF1 C1orf159 C21orf58 C22orf39 C2orf92 C3orf38 C6orf52 C9orf72 CACNA1I CAD CADM1 CALCRL CAMK2D CAMKK2 CAMSAP2 CAPRIN1 CARMIL2 CARS2 CASP8 CAST CBFA2T2 CBX7 CBY1 CCDC117 CCDC50 CCL3L3 CCL4L2 CCM2 CCNC CCNT2 CCR9 CCSER2 CCT7 CCZ1 CCZ1B CD274 CD2AP CD4 CD47 CD5 CD69 CD7 CD74 CD79A CD8A CDADC1 CDC16 CDC25B CDC42SE2 CDCA4 CDK10 CDK2 CDK20 CDK5RAP3 CDS2 CELA1 CELF2 CEP120 CEP15 CFAP45 CGRRF1 CHGB CHKB CHMP5 CHMP6 CHMP7 CHST12 CHSY1 CIB1 CIMIP2C CKAP5 CLEC2D CLEC5A CLK3 CLN3 CLYBL CMPK2 CMTM6 CMTM8 CMTR1 CNGB1 CNOT4 CNOT6L CNOT7 CNP CNPY3 COG5 COIL COLGALT1 COMMD3 COPE COQ6 COX14 COX19 CRBN CRCP CRK CRLF3 CRTAP CRYL1 CSAD CSGALNACT2 CSNK1G1 CSNK1G3 CST7 CTDSPL CTLA4 CTSC CTSW CUL4B CUL9 CWF19L2 CXCL13 CXCR4 CYB561D1 CYB5D2 CYP20A1 CYP27A1 CYTH1 CYTH2 CYTH4 DAGLB DALRD3 DBH DBR1 DCAF16 DCAF8 DCBLD2 DDR1 DDX60 DEAF1 DECR2 DEF8 DELE1 DGCR8 DGKA DGUOK DHDDS DHRS11 DHRS4 DHX29 DHX32 DHX9 DIABLO DIS3 DLG3 DMAC2L DNAJB14 DNAJB6 DNPH1 DPEP2 DPEP3 DPP7 DPPA4 DSCAM DTHD1 DTNBP1 DTX3L DUSP10 DUSP16 DUSP4 DXO DYNLRB1 DYNLT1 DYRK1A ECE1 ECHDC2 ECI2 EDAR EDRF1 EEIG1 EFNA1 EHD4 EHMT1 EIF2AK2 EIF3H EIF4E3 EIF4ENIF1 EIF4G2 ELK4 ELMO1 ELMOD3 EMC8 EML3 ENC1 ENDOD1 ENGASE ENO3 ENPP4 ENTPD6 EOGT EPB41 EPG5 EPHA1 EPHA4 EPHB6 EPHX2 EPSTI1 ERGIC3 ERMARD ERO1B ERP27 ERP29 ESD ESYT2 ETNK1 EVA1B EXOC3 EXOSC3 F2R FAABTP FAAP20 FAF1 FAHD1 FAHD2A FAHD2B FAM171A1 FAM184A FAM209B FAM20B FAM20C FAM50B FAM91A1 FBLN7 FBP1 FBRSL1 FBXO11 FBXO28 FBXO38 FBXO5 FBXO6 FBXO7 FCGRT FCMR FEZ1 FHIP2A FHIP2B FHIT FIGNL1 FLNB FOXRED1 FSCN1 FSD1L FXR1 FXYD5 FYN G3BP1 G3BP2 GAA GADD45B GAL3ST4 GALK2 GALNT11 GART GBP1 GBP2 GBP4 GBP5 GCDH GCH1 GEMIN2 GFM2 GIGYF2 GIN1 GINS4 GIT2 GLCCI1 GLE1 GLMN GNA13 GNG2 GNLY GNPDA1 GNPTAB GPA33 GPBP1 GPC2 GPR180 GPR75-ASB3 GSTM3 GSTM4 GTPBP3 GZMB H2AC8 H2AJ H3C7 H4C8 HAT1 HAUS1 HBB HBM HCCS HERPUD2 HIPK3 HLA-DPA1 HLA-DRA HLA-DRB3 HLTF HMGN1 HMGN4 HNRNPA1 HNRNPDL HNRNPH2 HPS3 HSBP1 HSPA13 HSPBAP1 HSPD1 HTRA2 IDH1 IDO1 IDUA IFI16 IFI44 IFI44L IFI6 IFIH1 IFIT1 IFIT2 IFIT3 IFIT5 IFNLR1 IFT88 IGHMBP2 IKBKB IKZF3 IKZF5 IL11RA IL15 IL15RA IL1RN IL27 IL2RA IL32 ILKAP IMPDH1 INF2 ING4 ING5 INPP5B INTS10 INTS14 IP6K2 IRAK4 IRF1 IRF7 IRF8 IRX3 ISG20 ITGA6 ITGAX ITPRID2 ITPRIPL1 JAK1 JAK2 JAZF1 KAT7 KAT8 KATNA1 KCNIP3 KCNJ2 KCNK6 KDELR2 KIAA1191 KIF3B KIF5B KIR2DS3 KIR2DS4 KIR3DL1 KLHDC4 KLHL21 KLHL22 KLHL3 KLHL4 KLRC1 KLRD1 KPNA2 KPNB1 KRR1 KRT10 KRTCAP3 KYAT1 L3HYPDH LAG3 LAIR2 LAMP2 LAMP3 LAMTOR4 LARP7 LCN2 LDLRAP1 LEPROTL1 LETMD1 LFNG LGALS9 LGALS9B LILRA5 LIMK2 LIN7C LITAF LMNB1 LMO4 LONRF1 LPAR2 LPIN2 LRATD2 LRP10 LRPAP1 LRRC1 LRRC32 LRRC56 LRRN3 LTAP1 LTB LTBP4 LUC7L LY6E LYAR LYRM4 MACROH2A2 MAD2L1BP MAEA MAN1A1 MAN2A2 MANBAL MANEA MAP3K6 MAP3K7 MAPK8IP3 MARCHF1 MARCHF8 MAT2B MATR3 MBD2 MCL1 MCM6 MCMBP MCOLN2 MCRS1 MCTP2 ME2 MED7 MEGF6 METRNL MFAP1 MFN2 MGAT5 MIER1 MIIP MIMS1 MKKS MLKL MMAB MORC3 MORN3 MPV17 MR1 MRFAP1 MRPL18 MRPL42 MRPL43 MRPL45 MRPL55 MRPS18C MRPS30 MRPS5 MSI2 MT2A MTCL2 MTHFD2 MTIF3 MTLN MTNAP1 MTPN MTRR MTSS1 MXRA7 MYL4 MYL5 MYO5C MYO9B MZT1 NAAA NACAD NANP NARS1 NASP NAXD NBN NCAPD3 NCAPH2 NCBP2AS2 NDUFA12 NDUFB6 NDUFV1 NECTIN2 NEDD1 NEK7 NEURL3 NFKBIB NFYA NGRN NKD2 NKTR NLRC3 NLRC5 NLRP1 NLRP5 NME3 NMI NMNAT3 NOL4 NOMO3 NOTCH1 NQO2 NR2F6 NRAS NRBP2 NSD3 NSF NSUN5 NT5C3A NTSR1 NUCLEOLIN NUDCD3 NUDT14 NUP210 NUP214 NUP35 NUP98 OAS1 OAS2 OASL OBSCN OCIAD2 OGFOD1 OPN3 OR5D18 OSBPL2 OSTF1 OTULIN OVGP1 OXA1L P2RY10 PABPC1L PACS2 PAG1 PAK1 PANK2 PANK4 PARD6G PARP11 PARP6 PARP9 PARS2 PARVG PBXIP1 PCBD1 PCBD2 PCGF5 PCNX2 PDCD10 PDE4B PDE4D PDIA6 PDLIM5 PDXK PEX13 PEX6 PGAM1 PGAP1 PGK1 PHF11 PHF5A PHKB PHKG2 PHLDA1 PHLPP2 PI4K2B PICALM PIGA PIGB PIGG PIK3CG PIK3R1 PITPNC1 PKP4 PLAAT4 PLAG1 PLD6 PLEKHA1 PLEKHA3 PLEKHG1 PLLP PLSCR1 PML PMM1 PNRC1 POGLUT3 POLR2J3 POLR2M POMP POMT1 POT1 POU6F1 PPFIA1 PPM1A PPM1K PPP1R13B PPP1R16B PPP1R18 PPP1R3E PPP2CB PPP2R1B PPP2R2B PPP2R2D PPP2R5C PPP6R3 PRAG1 PRDM1 PREB PREX1 PRF1 PRKAB2 PRKCA PRKCE PRMT2 PRNP PROK2 PRPS2 PRXL2B PSMA4 PSMB8 PSMB9 PSMC4 PSMD10 PSPH PTGER4 PTGR3 PTPN1 PTPN2 PTPN22 PTPRO PTS PTTG1 PYGB PYROXD2 QKI QTRT1 QTRT2 RAB18 RAB27A RAB28 RAB29 RAB2B RAB40B RALB RAN RANBP1 RANBP6 RASA3 RASGRP2 RASSF5 RB1 RBBP8 RBBP9 RBM12 RBM25 RBM48 RBPJ RCAN1 RCAN2 RDH10 RDH14 RECQL RECQL5 REM2 RENBP RESF1 RFC2 RFTN1 RGPD8 RGS10 RGS14 RHPN1 RIF1 RIGI RIOK1 RMND5A RNF11 RNF135 RNF144A RNF146 RNF19A RNF38 RNF8 RORA RP2 RPE RPL5 RPL8 RPS6KA1 RRAGB RRAS2 RRM2B RRP1 RTL10 RTL8B RTP5 RUNX3 SAAL1 SAMD3 SAMD9 SAP18 SASH1 SAT2 SCAMP1 SCAND1 SCD5 SCML4 SCNN1D SCO1 SDF4 SEC24B SEL1L3 SELENOK SELENON SEMA4C SENP7 SEPTIN4 SERINC5 SERPINB10 SERPINB9 SFI1 SFR1 SFSWAP SGF29 SGK1 SH3BGRL SH3GLB1 SH3PXD2A SHC1 SIAH3 SIGIRR SIGLEC14 SIN3B SINHCAF SKIC8 SLAMF1 SLAMF6 SLC12A9 SLC15A4 SLC22A5 SLC23A2 SLC25A20 SLC25A24 SLC27A2 SLC30A7 SLC39A6 SLC45A4 SLC71A1 SLC71A2 SLC7A5 SLC7A6 SLC8B1 SLC9B2 SLFN12 SLTM SMCHD1 SMG7 SNAI3 SNAP23 SNRNP27 SNRNP48 SNRNP70 SNU13 SNX1 SNX20 SNX25 SNX29 SNX5 SNX6 SOCS5 SON SORL1 SP100 SP110 SP140 SP140L SP4 SPATS2L SPG21 SPG7 SPN SPRTN SPTLC2 SREBF1 SRGAP2C SRGAP3 SRP54 SRSF5 SRSF6 SS18 ST13 ST7 ST8SIA4 STAB1 STAM2 STAMBP STAP1 STARD3 STAT1 STAT3 STAU1 STEEP1 STK24 STK32C STK36 STOM STT3B STX10 STXBP3 STYXL1 SUGP2 SUMF1 SUMF2 SUPT3H SYT11 TACC3 TACO1 TADA2A TAF7 TAGAP TAPBP TBC1D10C TBC1D2 TBC1D20 TBC1D2B TBC1D32 TBC1D9B TBXAS1 TCAF2 TCAIM TCEA3 TCEAL4 TCP1 TCTN3 TDG TENM1 TENT5C TFG TFIP11 TGFBR3 TGIF1 THADA THBS3 TIGIT TKT TLE2 TLR7 TLR8 TMED7 TMEM107 TMEM138 TMEM140 TMEM170A TMEM222 TMEM41A TMEM41B TMEM64 TMEM71 TMEM91 TMIGD2 TMPO TMTC3 TMUB2 TMX1 TMX4 TNFAIP8 TNFRSF10B TNFRSF21 TNFRSF25 TNFRSF9 TNRC6C TOB1 TOP1 TOP1MT TOR1AIP2 TP53INP1 TPM2 TPM4 TRABD2A TRADD TRAF5 TRAF6 TRANK1 TRAPPC10 TRAPPC12 TRAPPC2L TRAPPC6A TRAPPC6B TRIB2 TRIM14 TRIM22 TRIM23 TRIM44 TRIM5 TRIM69 TRMU TRUB1 TSC1 TSC22D3 TSPAN13 TSTD1 TTC12 TTI1 TUBB6 TUBGCP2 TUBGCP6 TWF1 TXN TYK2 UBA3 UBASH3B UBE2D3 UBE2G1 UBE2K UBE2L6 UBE4B UBQLN1 UBR1 UBXN11 UCHL5 UMAD1 UNC93B1 UPF3A UQCC1 UQCC3 UQCR10 USP1 USP18 USP19 USP33 USP42 VAT1 VCAM1 VCF2 VDAC1 VIPR1 VIRMA VLDLR VOPP1 VPS13C VPS28 VPS54 VPS8 VRK3 WAC WAPL WASF2 WDFY1 WDR1 WDR19 WDR20 WDR33 WDR47 WDR89 WDR97 WHR1 WIPF1 WSB1 WTAP XRN1 XRN2 YME1L1 YWHAH YWHAZ ZBED5 ZBP1 ZBTB38 ZBTB41 ZCCHC14 ZDHHC7 ZFAND2B ZFP36L2 ZMAT3 ZMYM2 ZNF134 ZNF136 ZNF248 ZNF266 ZNF296 ZNF510 ZNF540 ZNF586 ZNF611 ZNF626 ZNF654 ZNF692 ZNF7 ZNF706 ZNF737 ZNF763 ZNF823 ZNF84 ZNFX1 ZRANB2 ZSWIM1
Column: jciinsight-4-130090-s198.xlsx-Table_S6_interaction_CMVvsTBEP1-Symbol_hg38
Caption: Supplemental Tables 1-6

Paper: PMC6962026
